Paper: PMC9736936
Gene lists read by software from the paper's tables and supplementary files (Rummagene). Names were converted to human gene symbols, whatever the organism studied; row order is not kept.

Column: ijms-23-14890.nxml--Gene
Caption: inflammatory process [134,170]. In total, mitochondrial homeostasis is essential for IBD development as shown **Table 1**  The role of mitochondrial homeostasis related proteins in IBDATG7ATG16L1HSF2NIXPHBIRGM1NRF2PGC1α
Genes (6): BNIP3L IRGM ATG7 HSF2 ATG16L1 PHB1
